Paper: PMC8564895 (part 2 of 3)
Gene lists read by software from the paper's tables and supplementary files (Rummagene). Names were converted to human gene symbols, whatever the organism studied; row order is not kept.

Column: jciinsight-6-132335-s029.xlsx-Vec_sPIF_DM_CpGs-Unnamed_8
Caption: Supplemental data set 1
Genes (519): A1BG ABCA13 ABCA3 ABHD12B ABLIM1 ABLIM2 ACAN ACOT7 ACP5 ADAM23 ADAM33 ADAP1 ADCYAP1R1 ADGRD1 ADM5 ADPRHL1 ADRA1A ADRA1D ADRB1 AFAP1L2 AGAP2 AGXT AHRR AJAP1 AMIGO2 ANHX ANKH ANKRD35 ANKS1B ANO2 ANO5 AP5B1 APCDD1 APLP2 ARAP3 ARHGAP22 ARK2C ARPP21 ARSI ARSL ARTN ATP4B ATP8B1 B4GALT1 BAIAP2 BAIAP3 BCAR1 BCL6B BCR BEGAIN BIK BMP2 BMP7 BNC1 BNIP3 BTBD9 BTN1A1 C11orf87 C16orf54 C16orf96 C1orf87 C1orf94 C3orf80 CA7 CABP1 CACNA2D3 CACNG1 CALCOCO2 CBLN1 CCDC136 CCDC154 CCDC43 CDC42EP1 CDK2AP1 CDK5R1 CDKN2AIP CEP104 CEP131 CEP43 CFAP61 CHCT1 CHD5 CHL1 CHN2 CHRDL2 CHRNA4 CLDN23 CLEC2L CMTM2 CNTN4 CNTNAP5 COL4A3 COL6A2 COL9A3 COQ7 CPNE9 CRTC3 CSRNP1 CUX2 CYB561 CYB5R2 CYP2D6 CYP39A1 CYRIB CYTIP DEGS2 DENND2D DGKQ DISP3 DLG1 DLG4 DLX5 DMKN DNAH10 DNAH3 DNAJB14 DNAJC4 DOK1 DPY19L2 DPYSL3 DUSP2 ECE2 EEF2K EFHB EGFL7 EGR3 EIF4E3 EIF4G3 ELFN1 ELOVL5 EML2 ENTPD7 EOMES EPHA10 ERBIN ESRP1 EVA1C EXD3 EYA2 FADS6 FAHD2B FAM20A FBLIM1 FBXL15 FERMT3 FGF14 FIBCD1 FIGNL1 FMNL1 FNDC1 FNDC11 FOS FOXN1 FOXN4 FRK FSTL1 GABARAP GABBR2 GABRA2 GABRA5 GAD2 GALNT6 GALNT9 GAS2L2 GCC1 GCGR GDF6 GFI1 GIPC1 GIPC2 GJB3 GLB1 GNAI1 GNAL GOLGA7B GPATCH2 GPR173 GPRC5C GRB7 GRIK2 GRIN2A GRIN2C GRTP1 GSX1 GTF2H2 GUCA2B HACD1 HAGH HAND1 HAS1 HAS3 HCN4 HECW1 HEXB HEXD HFE HLA-B HMX1 HOPX HOXB5 HOXC8 HS3ST2 HSBP1L1 HSD17B12 HTR4 HYDIN HYOU1 ID1 IFT80 IKZF1 INHBB INPP5J INTS1 IQANK1 IRAK2 IRAK3 IRF4 IRF6 ITGA2 ITIH5 IYD JAG2 JARID2 KANK1 KCNA7 KCND2 KCND3 KCNH6 KCNIP4 KCNJ2 KCNK13 KCNN2 KCNQ4 KCTD21 KDF1 KIF19 KLF11 KLHL21 KLK6 KLRG2 KRT18 LATS1 LDLRAD4 LHX1 LHX8 LINGO2 LMAN2 LMO7 LRAT LRRC24 LRRC37B LRRC4B LRRC75B LRRN2 LSM2 LTB4R MADCAM1 MAFB MANSC1 MAP3K1 MAPK4 MBP MCRS1 MED9 MEIS3 MEST MFN1 MFNG MID1IP1 MIER2 MINDY4 MLPH MMP25 MPPED2 MRPS10 MRTFB MSLN MT4 MTMR7 MX2 MYBBP1A MYDGF MYNN MYORG N4BP3 NAA60 NAGS NAT16 NBL1 NCMAP NCOR2 NDRG2 NECAB3 NELL1 NELL2 NETO1 NEU4 NEURL3 NFASC NGF NGRN NHLRC4 NIPAL3 NKAIN4 NKX2-4 NKX2-6 NLGN4X NLRP2 NLRP8 NMBR NOD2 NOVA2 NPAS1 NQO1 NR2E1 NR4A1 NRP1 NRXN3 NSD2 NTF4 NXPH4 OPLAH OSBPL5 PABPC3 PAEP PAK6 PARVG PAX6 PDGFRL PDIA3 PDLIM1 PDLIM7 PENK PGCKA1 PGM3 PGRMC1 PIP5K1B PLAAT5 PLCB4 PLCH2 PLPPR5 PLXNA4 PNMA2 POLN POLR3G PPL PPP1R37 PPP2R2C PPP2R5B PRDM14 PRKAA2 PRKAG2 PRKCB PRKCH PROKR2 PROM1 PRRX2 PSG3 PTCH1 PTGR1 PTH2 PTK2 PTPRJ PUS7 RAP1A RASAL2 RASEF RASGEF1C RASGRF2 RAX RBM47 RCAN3 REC8 RFLNA RFX4 RFX6 RHPN2 RIMS2 RNASET2 RNF112 RNF114 RNF130 RNF166 RNF180 RNH1 RUNDC3B SACK1C SALL1 SARS2 SCN11A SCP2 SCRT1 SDK1 SEC14L4 SEC31B SELENOO SEMA4C SEMA5A SEMA6D SERHL2 SH2D2A SH3BP2 SHANK2 SHANK3 SHARPIN SHROOM1 SIM1 SIPA1 SKIDA1 SLC10A3 SLC16A13 SLC16A14 SLC16A3 SLC16A5 SLC1A2 SLC22A3 SLC26A6 SLC26A8 SLC27A6 SLC30A2 SLC34A3 SLC45A1 SLC6A12 SLC6A19 SLC6A2 SLC6A20 SLC7A8 SLFN11 SLFN13 SMDT1 SMG6 SMIM20 SORBS2 SOX1 SP140L SP6 SPACA4 SPATS1 SPINT1 SPIRE1 SRSF5 SSTR5 ST6GALNAC2 ST6GALNAC5 ST8SIA1 ST8SIA5 STAB1 STEAP1 STK32A STMND1 STX6 SULT4A1 SUMO3 SYCE1 SYNJ2 SYT12 TBC1D22B TBX10 TBXT TCF12 TCF24 TCF7 TENT5C TERT TEX12 THRB TIAM2 TJP2 TLE2 TLX3 TMC1 TMC8 TMEM132E TMEM171 TMEM179B TMEM242 TMEM259 TMEM52 TOP2A TOP3A TRABD2B TRAF1 TRIM58 TRIM67 TRNT1 TRPC4 TRPM1 TRPM3 TTC27 TTC39A TTC7A TTC7B TUBB3 TWIST1 TWIST2 UPP1 UST VASN VDR WDR82 WIPF3 WNK2 WT1 XKR8 ZAN ZBTB6 ZBTB7C ZC3HC1 ZFP62 ZFR ZFYVE28 ZIC5 ZMIZ1 ZNF23 ZNF34 ZNF461 ZNF470 ZNF480 ZSCAN1

Column: jciinsight-6-132335-s029.xlsx-Vec_pH19_DM_CpGs-Unnamed_6
Caption: Supplemental data set 1
Genes (992): ABCB4 ABLIM1 ACACB ACBD4 ACOT11 ACTRT3 ADAM8 ADAMTS14 ADAMTS15 ADAMTS18 ADAMTS8 ADAMTSL2 ADAMTSL3 ADCY1 ADGRE2 ADGRG4 ADGRG5 ADRA1D ADRA2C ADRB3 AGAP2 AGRN AK3 AKR1C2 AKR1C3 AKR1E2 ALDH1A3 ALDH1L1 ALDH3A1 ALG14 ALK ALPK3 AMER2 ANK1 ANKRD24 ANKRD40CL ANO2 ANOS1 APC2 APCDD1L APOBEC3F AQP12A ARHGAP30 ARHGAP33 ARHGAP9 ARHGDIG ARHGEF3 ARHGEF33 ARHGEF5 ARNT2 ARTN ARX ASB2 ASH2L ASPNAT ATCAY ATP1A3 ATP1B2 ATXN7L1 AVPR1A B3GNT3 B4GALNT1 BACE2 BAGE BAGE3 BAIAP2 BANK1 BCL6 BCL9L BCLAF1 BCO1 BCORL1 BEND4 BEND6 BEND7 BHLHE22 BHMT2 BICDL1 BLK BMAL2 BMP2 BMP7 BMP8A BNC1 BNIP5 BORCS6 BPIFB3 BPIFB4 BRDT BSN BTN1A1 C1QC C1orf21 C2CD4B C3orf18 CA4 CACNA1A CACNA1E CACNA1I CACNG3 CACNG8 CADM3 CADPS CALN1 CALY CAMK2B CAMSAP3 CAPN1 CAPN12 CAPN14 CAPN15 CAPS CARD10 CARMIL2 CASKIN2 CASZ1 CATIP CAVIN3 CBLN1 CBLN4 CBX4 CCDC33 CCDC40 CCDC71L CCM2L CCNA1 CCNI2 CD177 CD209 CD248 CD68 CD8A CDH6 CDK5R1 CDYL CEBPA CELF5 CEP170B CES2 CFAP52 CFAP73 CGAS CHAT CHD5 CHP2 CHRM2 CHRNB1 CHST5 CILP CIMAP1B CIMAP2 CIRBP CIT CLDN19 CLPTM1L CMAS CMBL CMIP CNGB1 COL12A1 COL16A1 COL18A1 COL1A1 COL24A1 COL4A3 COL4A4 COL5A3 COL6A3 COL7A1 COMP CORO1B COX19 CPA6 CPE CPEB2 CPSF1 CPT1C CRACDL CRB2 CRB3 CREB3L2 CREB3L3 CRELD2 CRH CRHR1 CRTC1 CRYBG1 CRYBG2 CRYGN CSMD2 CSNK1G2 CTCFL CTNND2 CTSB CTSZ CUL9 CXCL1 CXCL16 CYB561 CYP11B1 CYP2E1 CYTH1 CYTH3 DACT3 DAPK3 DBX2 DCAF11 DCAF12L2 DDX46 DDX54 DECR2 DHDDS DIPK1B DKK2 DLGAP1 DLGAP3 DLGAP4 DLX5 DMPK DNAH2 DNAI2 DNAJA3 DNAJA4 DNAJB1 DNAJB8 DNM2 DNTTIP2 DOC2B DOCK1 DPP6 DPPA2 DPYSL2 DPYSL3 DPYSL5 DRC3 DRG2 DSP DST DUOX1 DUSP15 DUSP21 DUSP4 DYDC2 EEF1A2 EEPD1 EFCC1 EFHD1 EFNB2 EGLN3 EHD1 EHD2 EIF4E3 ELFN2 ELOA2 ELOVL1 EMC4 EMILIN2 EML3 EMX1 EPHA8 EPS15L1 EPS8L2 EPX ERBB4 ERG ERICH6 ESR1 EVC2 EVX1 F11 FA2H FADS6 FAM180A FAM181A FAM181B FAM184A FAM20A FAM222A FASTK FAT2 FBRSL1 FBXO2 FGD2 FGD5 FGF1 FGF19 FHOD1 FIGNL2 FLT1 FLT4 FNDC1 FNDC3A FOXA1 FOXA2 FOXB1 FOXC2 FOXE1 FOXI1 FOXL1 FOXL2 FOXL2NB FOXO3 FOXQ1 FOXS1 FRMD4A FSTL4 FUT6 FYB1 FZD10 FZD7 GABRB2 GADD45A GAL GALNT12 GAMT GARIN5B GAS6 GAS7 GASK1B GATA4 GATA6 GBA2 GCGR GDF6 GDPD5 GFPT2 GIMAP8 GJB3 GLB1L3 GLI2 GLUL GNA12 GNAL GNAS GOLGA3 GPIHBP1 GPR108 GPR37 GPRIN2 GPSM1 GRHL3 GRID2IP GRIN1 GRIN2A GRIN2C GRM1 GSDMD GSPT1 GSX1 GUCY2D GUCY2F GZMM HAND1 HCN1 HCRTR2 HDGFL2 HELZ2 HES6 HINFP HIP1 HLA-B HMX1 HNF1B HNF4G HNRNPH1 HNRNPM HOPX HOXA1 HOXA3 HOXA5 HOXA9 HOXB7 HOXB9 HS6ST3 HSD17B8 HSF4 HTRA3 HUNK HYDIN ICAM5 IDUA IGFN1 IGSF1 IGSF3 IL16 IL17RE IL17REL IL20RA IL34 IL9R ING5 INPP5D INSM1 INSYN1 INTS1 IPMK IQUB IRAG1 IRAK2 IRF8 IRS2 IRX4 IRX6 ISLR2 ISYNA1 ITGAE ITGB2 ITGB4 ITGBL1 ITIH1 ITPRIPL2 IZUMO2 JAK3 JOSD2 JUP KALRN KBTBD11 KCNA3 KCNA6 KCNA7 KCND2 KCNG3 KCNH2 KCNH6 KCNIP2 KCNIP3 KCNJ11 KCNJ12 KCNJ13 KCNK1 KCNK10 KCNK13 KCNK15 KCNK17 KCNMA1 KCNN2 KCNQ2 KCNQ3 KCNQ4 KCNT1 KCTD10 KDM6B KDR KIAA1671 KIDINS220 KIF1A KIF2B KISS1R KL KLF14 KLF17 KLF2 KLF6 KLHDC8A KLK12 KLK14 KMT2D KNCN KRT19 KRT5 KRT84 LAMA5 LAMB3 LAMC3 LAMP5 LARGE2 LCN1 LHFPL4 LHX8 LHX9 LINGO1 LMAN1L LMBR1L LMF1 LMO1 LMTK3 LMX1B LOXHD1 LRAT LRCOL1 LRFN2 LRG1 LRP3 LRP8 LRPAP1 LRRC27 LRRC32 LRRC37B LRRC3C LRRC71 LRRC74B LRRK1 LTB LTBP1 LTK LY6G5C LYNX1 LYPD4 LYSMD4 LZTS3 MAB21L3 MAD1L1 MAFA MAFB MAFK MAGEE1 MAML1 MANSC1 MAP2K7 MAP3K8 MAP6 MAP7 MARVELD3 MAST3 MATK MATN3 MATN4 MAVS MCF2L MEFV MEGF11 MELTF MEP1A MESP2 MICB MID2 MINDY4 MLH3 MLLT6 MMP28 MMP9 MN1 MNMIP1 MOGAT2 MOSPD3 MPO MPP4 MRPL38 MRPS2 MRPS27 MRTFA MT1F MTHFD1L MTMR14 MUC2 MUC6 MVP MYBBP1A MYH11 MYLK3 MYO15B MYO1E MYORG NAGS NALCN NAP1L2 NAPSA NAT16 NAV2 NDRG4 NDUFB1 NEB NEDD4L NEURL1 NEURL3 NEUROD2 NFATC1 NFATC2 NFE2 NKX2-2 NKX2-4 NKX2-6 NKX2-8 NLRC3 NLRP5 NLRX1 NMNAT3 NMU NOS3 NOTCH1 NOTCH2 NPAS1 NPBWR2 NPTX1 NR1H3 NRG1 NRL NRROS NRXN3 NUBP2 NUCB1 NXF2 NXPH1 OBSL1 OGFR OR2C3 OR4S1 OR5M8 OR7D4 OR9A4 OSCAR OSMR P2RX1 PACS1 PADI4 PAN2 PAPLN PAPPA2 PARM1 PARVG PAX9 PCDH10 PCDH8 PCDHA13 PCDHGA1 PCDHGA10 PCDHGA2 PCDHGA8 PCDHGB1 PCDHGB5 PDE1C PDE4A PDE4C PDGFB PDK4 PDLIM1 PDLIM2 PDLIM7 PDPR PDX1 PDXK PENK PER3 PERM1 PEX39 PGRMC2 PHACTR4 PHETA2 PHLDB1 PHLDB3 PHRF1 PICK1 PIP5K1C PITPNM3 PITX1 PLAGL1 PLCD1 PLCG2 PLEKHG4 PLEKHH1 PLEKHM1 PLG PLIN1 PLOD3 PLSCR4 PLTP PNPLA2 PNPLA6 PODNL1 POGK POLD1 POU3F1 POU4F1 PPARGC1B PPFIA4 PPM1N PRDM11 PRDM13 PRF1 PRKCE PRM2 PRMT8 PROSER2 PRPF6 PRR15 PRR18 PRR35 PRR7 PRRT1 PRRX2 PRSS3 PRSS56 PRTN3 PSCA PSD4 PSMG3 PSORS1C2 PTGDR PTK6 PTPN21 PTPRCAP PTPRE PTPRZ1 PUSL1 PVALEF RAB37 RAB3D RAB3IL1 RAB6C RABL6 RADIL RAG1 RALGDS RAPGEF3 RARG RASGRF1 RASGRP4 RAX RBL1 RBP3 RBP4 RCBTB2 RCOR2 RDH16 RDH5 REM2 RGCC RGS19 RGS3 RHOB RHPN2 RIMBP2 RIMS2 RIPK4 RIPOR1 RIPPLY2 RNF112 ROBO2 ROGDI ROR2 RORB RPL35 RPS6KL1 RRAGD RSPO1 RUFY1 RUNX1T1 RXRA RYR3 S1PR4 SAMD10 SCAND1 SCART1 SCN4A SCN4B SCNN1B SCNN1G SCUBE1 SDK1 SDK2 SEC14L5 SELENOV SEMA3B SEMA5A SEMA5B SEMA6B SEPTIN1 SEPTIN9 SETBP1 SFRP4 SGSM1 SH3GL3 SH3RF2 SHFL SHOX SIGIRR SIGLEC11 SKI SKIDA1 SLC12A5 SLC16A11 SLC16A14 SLC22A12 SLC22A23 SLC22A8 SLC29A4 SLC30A2 SLC34A3 SLC35D3 SLC35F1 SLC3A2 SLC4A1 SLC4A11 SLC52A1 SLC5A2 SLC6A1 SLC6A2 SLC9A2 SMAD9 SMAGP SMARCA2 SMARCC2 SMKR1 SMOC2 SMPD3 SNAI3 SNAP91 SNCA SNX30 SORBS3 SORCS3 SOX10 SOX18 SOX21 SOX8 SP8 SPATC1 SPEG SPG11 SPHK1 SPHKAP SPNS2 SPRED2 SPRED3 SPRN SPSB1 SPTBN5 SRMS SRRM3 ST8SIA3 STAB1 STAT5A STC2 STK11 STK25 STUB1 STUM STYK1 SUFU SULT1A1 SURF6 SVOPL SYDE2 SYK SYMPK SYN2 SYNE1 SYNM SYT13 TACC1 TACC2 TACC3 TACR3 TAF6 TAF8 TAFA3 TAS1R3 TBC1D2 TBCE TBX21 TCERG1L TCF24 TCF3 TCTN1 TECPR1 TEKT5 TENM2 TEP1 TEPSIN TERT TFAP2A TFAP2C TFPI2 TG TGOLN2 THBD THBS4 THRAP3 TJP2 TLCD3B TLNRD1 TLX1 TM9SF2 TMC5 TMEM108 TMEM132B TMEM132E TMEM200C TMEM223 TMEM63A TMEM79 TMEM94 TMPRSS6 TNFAIP8 TNK2 TNNC2 TNRC6C TNS3 TNXB TOGARAM2 TOX2 TPBG TPSD1 TRAF3IP2 TRAF4 TRIL TRIM14 TRIM15 TRIM31 TRIM41 TRIM58 TRIM67 TRIM9 TRIP10 TRMT2A TRMT44 TRPM2 TRPV2 TRPV3 TSPEAR TSPYL6 TSSK3 TTBK1 TTC39C TTN TUB TUBGCP2 TUNAR TWIST1 TXNDC12 UAP1L1 UBE2L3 UCN3 UCP1 ULK2 UNC45B UNC5A UNKL UPP1 USH1G UTP20 VAPB VARS2 VAT1L VIPR2 VSX2 VTN VWA5B2 VWC2 WDR17 WHRN WNT1 WNT11 WNT2B WNT3A WNT8B WWP2 XAB2 XIRP1 XYLT1 YJU2 YPEL3 YY1 ZBED8L ZBTB22 ZBTB38 ZBTB46 ZBTB48 ZBTB7C ZC3H12D ZC3H18 ZCCHC14 ZDHHC4 ZFC3H1 ZFHX4 ZFP28 ZFR2 ZFYVE1 ZMIZ2 ZNF185 ZNF329 ZNF335 ZNF362 ZNF365 ZNF423 ZNF462 ZNF511 ZNF528 ZNF530 ZNF541 ZNF544 ZNF580 ZNF619 ZNF620 ZNF664-RFLNA ZNF668 ZNF774 ZNF837 ZNF860 ZNF862 ZNRF3 ZZEF1

Column: jciinsight-6-132335-s029.xlsx-Vec_pH19_DM_CpGs-Unnamed_8
Caption: Supplemental data set 1
Genes (592): ABCC12 ABHD11 ABLIM1 ABLIM2 ACAP3 ACHE ACOX3 ACSF3 ACVR1 ACVR1C ADAM12 ADCY5 ADCYAP1 ADGRD2 AFG3L2 AGAP2 AKR1D1 ALDH1A2 ALDH1L1 ALDOC ALX4 AMN ANKRD39 ANKRD40CL ANKRD6 ANO2 ANPEP APOC1 ARAP2 ARF5 ARHGAP8 ARHGEF1 ARHGEF18 ARHGEF5 ARHGEF7 ARID3C ARPC2 ATF7IP2 ATMIN ATN1 ATP1B2 ATP8B3 AVPR1B BAIAP2L1 BAIAP3 BANP BARHL2 BARX1 BATF3 BBS4 BCL10 BCL2L13 BCL9L BLOC1S3 BMP7 BMP8A BMPER BTBD6 C14orf180 C1orf87 C1orf94 C2CD4A C6orf118 CA3 CACNA1A CACNA1C CACNA1E CARD11 CARD14 CARMIL2 CCDC126 CCDC42 CCDC88B CCNA1 CCNY CCT4 CD79B CDCP2 CDH12 CDH20 CDHR2 CDKN1C CDO1 CEACAM20 CELF2 CEP104 CHAT CHODL CHRNA4 CHRND CHST8 CIDEA CLDN10 CLDN15 CLDN9 CLEC11A CLEC18C CLIC6 CLMP CNPY2 CNTN4 COL12A1 COL24A1 COL4A4 COL6A1 COL6A2 COL9A3 COQ7 COX6B1 COX7B CPLX2 CPNE5 CPNE7 CPXM1 CRACDL CREB3L2 CRIPTO CRYGN CSRNP1 CTCFL CTTNBP2 CUL9 CUX2 CWH43 CYB561 CYB5R3 DBN1 DCAKD DEFB121 DEGS2 DELE1 DGKQ DHX32 DHX9 DIDO1 DIMT1 DIPK1C DLGAP1 DLL3 DMGDH DMPK DMRT1 DNAJC4 DNAJC8 DNER DNMBP DOC2B DPEP1 DPP10 DPY19L2 DPYSL4 DUOXA1 E4F1 EDN2 EEF1A2 EEF1G EEF2KMT EFR3B EGR2 EHD1 ELMO1 ELMOD1 ELOVL1 EMILIN3 EN1 ENTPD3 EPAS1 EPHA10 EPHA6 EPHA8 EPHB2 EPO EPS8L2 ERICH1 ERICH6 EVA1C EVC2 EVL FABP5 FAM135B FAM169A FAM20A FAM221A FAM47E FASTK FBF1 FBLIM1 FBLN2 FGF14 FGFR3 FMNL1 FN3KRP FNDC3A FOXE1 FOXG1 FRMD5 FSTL3 FUT6 FZD9 G0S2 GABRB2 GABRB3 GALE GATA5 GATA6 GCC1 GCHFR GFI1 GFRA2 GGT6 GIPC1 GJB3 GJB6 GLB1 GMNC GNAS GPR20 GPS1 GPX1 GRIN2C GRTP1 GSPT1 HACL2 HBM HCN2 HCN4 HDAC7 HDAC9 HHEX HIVEP3 HLA-B HNRNPH1 HOPX HOXA2 HRH1 HRH3 HS3ST6 HSD11B2 HSPA2 HYOU1 ICAM2 IDH3A IFITM10 IGSF1 IGSF9B IHH IKZF1 IL12RB1 IL17RA INHBB INPPL1 IRF1 IRF4 IRF5 IRX6 ISLR2 ISM2 ITGB3 ITGB4 ITIH4 IZUMO2 JOSD2 KANK1 KCND2 KCNG1 KCNK4 KCNS2 KCTD21 KIRREL2 KIRREL3 KL KLF4 KLHL34 KSR2 LAGE3 LASP1NB LATS1 LDLRAD4 LETMD1 LHX1 LIN28A LLGL2 LMTK1 LONRF3 LRRC32 LRRC36 LRRC37B LRRC38 LRRN1 LTBP3 LY6D LY6G5C MADCAM1 MADD MAP3K13 MAP6 MAP7D1 MAPK11 MAPK9 MARCHF8 MAST4 MATN3 MDC1 MED18 MEX3D MFN1 MFSD6L MICA MICB MIDN MIER2 MLXIPL MNX1 MOSPD3 MPIG6B MROH7 MSH2 MSLN MT1G MT1M MT4 MTA2 MTARC1 MTCL1 MTCL2 MTNR1A MYBBP1A MYH11 MYO15A MYRIP MYT1L NALCN NARS1 NBL1 NCBP3 NCR3LG1 NDRG4 NDUFAF8 NECAB3 NEK6 NEK9 NGF NKPD1 NKX2-6 NOTUM NOVA2 NOX4 NPAS2 NPEPL1 NPY2R NQO1 NRIP3 NSD1 NSMF NSUN5 NTNG1 NXPH3 OLFM1 OS9 OSBPL2 OSBPL9 OTOS OVOL1 OXNAD1 PACSIN3 PAFAH1B2 PAK6 PALD1 PAM16 PATL1 PAX6 PCGF3 PCLO PCSK2 PCSK6 PDE10A PDE8B PDGFB PDLIM2 PDLIM7 PENK PER3 PEX5L PHACTR3 PHLDB3 PHRF1 PHYKPL PIP5K1B PITPNA PLEC PLEKHG4 PLIN4 PLTP PLXNA4 PNMA2 PNMA3 POLE2 POU3F2 PPARA PPL PPM1M PPM1N PRDM11 PRICKLE4 PRKAR1B PRKCB PRKCH PRKRIP1 PRMT1 PROCA1 PRR18 PRRG4 PSEN1 PTCD2 PTDSS2 PTF1A PTH1R PTPN21 PYCR3 PYY RAB37 RAB38 RAB3C RAD23A RAD52 RAET1E RAET1L RANBP10 RASD2 RASGEF1A RASGRF1 RBM28 RCCD1 REC8 REM1 RGP1 RIPPLY3 RNASET2 RNF112 RNF114 RNF180 RNPS1 RPGRIP1L RPL31 RSPH6A RSPO4 RUNDC3B RUNX1 RUNX1T1 SACK1B SACK1C SACK1G SALL1 SCGB3A1 SCRIB SCRT1 SDK1 SDK2 SEC14L4 SERPINA5 SFMBT1 SGK1 SGK3 SGPP2 SHISA9 SIM1 SIN3B SIX6 SLC16A14 SLC16A3 SLC18A3 SLC24A3 SLC24A4 SLC34A3 SLC35C1 SLC38A10 SLC43A2 SLC4A11 SLC6A2 SLC7A5 SLC9A2 SLC9A3 SLCO3A1 SLFN13 SMDT1 SMIM20 SNAP91 SNCA SNCAIP SNRPB2 SNX9 SOD1 SORCS1 SOST SOX5 SOX7 SP6 SPACA4 SPATS1 SPTSSA SPTSSB SRCIN1 SRSF5 ST6GAL2 ST6GALNAC5 ST8SIA3 ST8SIA5 STEAP2 STEAP3 STK25 STMN3 STX8 STYK1 SULF2 SUSD5 SYCE1 SYN2 TAF4 TAL1 TAPBP TBCA TBX5 TDRD9 TDRP TESC TEX26 TGIF1 THAP11 THAP2 THAP4 THRB TLE2 TLE4 TLR2 TMCC3 TMCO6 TMEFF2 TMEM132C TMEM132D TMEM132E TMEM171 TMEM200A TMEM200B TMEM203 TMEM82 TMEM88 TMEM8B TOX TP53AIP1 TP73 TPBGL TRIM4 TRIM41 TRIM58 TRIM67 TRPM6 TTC33 TTYH1 TUNAR TUSC2 TUT4 UBALD1 UBP1 UNC93B1 UPP1 USP17L4 UTP25 VSX2 VTI1B VWA5B2 WNT2B WNT9B YBX2 YIF1A YJU2 ZBED3 ZFP28 ZFP41 ZFP90 ZMYM2 ZMYND15 ZNF208 ZNF283 ZNF3 ZNF433 ZNF544 ZNF568 ZNF57 ZNF581 ZNF768 ZSCAN1 ZSWIM4

Column: jciinsight-6-132335-s029.xlsx-pH19_sPIF_DM_CpGs-Unnamed_6
Caption: Supplemental data set 1
Genes (997): AARSD1 ABCC12 ABCG4 ABLIM1 ABLIM2 ABR ACAA1 ACACB ACAP1 ACD ACOT7 ACSS2 ACTL10 ACTL9 ACTN3 ACTR6 ACTRT2 ADAMTS14 ADAMTS4 ADAMTSL2 ADAP1 ADD2 ADGRA1 ADGRB1 ADM2 ADRA2B AGAP1 AGAP2 AGRN AHCY AHR AHRR AJM1 AKR1B15 ALDH1A2 ALDH1L1 ALDH3B2 ALDH4A1 ALKAL1 ALKBH7 ALOX15B ALPL AMER2 ANO2 ANO5 ANO7 ANO8 ANTKMT AOC3 AP1G2 AP3M2 APCDD1L APEX2 APLP2 AQP12B ARAP2 ARC ARHGDIB ARHGDIG ARHGEF26 ARHGEF3 ARID1B ARID3C ARID4B ARNT2 ARPC5 ARRB2 ARRDC4 ARTN ASAP2 ASB2 ASCL1 ASIC1 ASXL1 ATG2A ATP12A ATP8A2 ATP8B3 ATXN7L3 B4GALNT2 B4GALNT4 BCAN BCL6 BEST1 BFSP2 BHLHE22 BHLHE23 BICRA BMAL2 BMP7 BMP8B BMX BPIFB4 BRD4 BRPF1 BSX BTNL9 C1orf115 C1orf35 C20orf204 C2CD4B C3 CA10 CA8 CABP1 CACNA1A CACNA1B CACNA1E CACNA1G CACNA1I CACNA2D2 CACNA2D3 CACNA2D4 CACNG2 CACNG3 CACNG8 CALD1 CAMK2N2 CAMKK1 CAMSAP3 CAMTA1 CARD11 CARMIL2 CATSPER1 CBLN1 CCDC125 CCDC137 CCDC177 CCDC188 CCDC71L CCDC74A CCDC85A CCM2L CCN2 CCNA1 CCNQ CCZ1B CD177 CD22 CD248 CD8A CDC42BPG CDCP1 CDH8 CDHR2 CDHR5 CDK5R1 CDK5R2 CDS1 CEACAM21 CEBPE CELSR2 CEP250 CFAP20DC CFAP43 CFAP73 CFAP74 CHD3 CHD5 CHGB CHLSN CHP2 CHRM2 CHRNA2 CHRNA4 CHRNB1 CHRNB4 CHST2 CHST9 CIDEA CIMAP2 CIROZ CIT CLDN14 CLDN17 CLIC6 CLIP2 CLMP CNKSR1 CNTNAP1 COL11A2 COL16A1 COL23A1 COL5A3 COL6A2 COL9A3 COMMD6 COX19 COX6B2 CPA6 CPT1C CPXM2 CRACDL CRH CRISPLD2 CROCC CRYBG1 CSMD3 CSPG4 CSPG5 CTCFL CTNNA2 CUL1 CXCL8 CXorf49B CYBC1 CYP11A1 CYP11B1 CYP26A1 CYP2W1 CYTH1 DAGLA DBX1 DBX2 DCBLD1 DCHS1 DDX25 DDX39B DENND1B DENND1C DGKI DHX58 DIP2A DISP3 DIXDC1 DLG2 DLG4 DLL1 DLL3 DLX1 DMRT2 DMRTA2 DNAH10 DNAH17 DNAH2 DNAJA4 DNAJB8 DNMT3L DOK7 DPEP1 DPP6 DRAXIN DRD5 DSP DST DUOX2 DUSP14 DUSP15 ECE2 EEF1A2 EEF2 EFCAB6 EFCC1 EFNA2 EGR3 EHD2 EIF4ENIF1 ELAVL3 EN1 ENG ENPP7 ENTPD1 ENTPD8 EPHA10 EPHA6 EPHB4 EPPK1 EPS8L1 EPS8L2 ERF ERG ERGIC3 ERICH6 ESPN ESRP2 EVA1C EVC EVX1 EVX2 F13A1 F2RL3 F3 FAAP100 FAM184A FAM3D FAM43B FAS FAT2 FBLN2 FBN3 FBXO2 FBXO39 FEM1A FGF19 FGF22 FHIP1B FHL1 FHL2 FIGNL2 FKBP2 FLT4 FMNL1 FNDC1 FNDC7 FOS FOXB1 FOXD4L1 FOXF1 FOXL2 FOXL2NB FOXN1 FOXO3B FOXS1 FPGS FRMD4B FSCN2 FTCD FURIN FUT4 FZD10 FZD7 GAA GABRA5 GABRB1 GAL GALNT12 GALNT14 GALNT17 GALNT8 GARIN5A GAS7 GASK1A GATA2 GATA4 GATA5 GCGR GCK GCM2 GDF10 GDF6 GFOD1 GIMAP8 GIPC2 GJA8 GJB2 GJC3 GLB1L2 GLB1L3 GLIS1 GLT1D1 GLTPD2 GLUL GNAS GP5 GPR12 GPR139 GPR150 GPR157 GPR173 GPR179 GPR27 GPR37 GPR39 GRAMD1B GRB14 GRIK3 GRIN1 GRIN2C GRIN3B GRIP1 GTPBP3 GUCY2D HAAO HABP2 HAND2 HAPLN2 HAVCR2 HCN4 HDAC5 HEG1 HELZ2 HERC6 HES2 HES3 HIP1 HK3 HLA-DPB1 HNF1B HNF4A HNF4G HNRNPH1 HOXA10 HOXA4 HOXA9 HOXB13 HOXB4 HOXB9 HOXC11 HOXC13 HRNR HS3ST4 HS6ST1 HSD17B12 HSH2D HSPA1A HSPB2 HTRA2 HUNK ICAM4 ID4 IDUA IFFO1 IFITM5 IGDCC3 IGFN1 IGLON5 IGSF3 IL17C IL20RA IL40 ILDR1 ILF3 INO80 INO80E INPP5D INSM1 INSM2 IQSEC3 IRF2BPL IRF4 IRS2 IRX4 ISL2 ISLR2 ITGA6 ITGAL ITPR3 ITPRID1 ITPRIP IZUMO2 JAK3 JPH3 JPH4 KANSL3 KCNA10 KCNA2 KCNA3 KCNA7 KCNB2 KCNH6 KCNIP1 KCNJ13 KCNK10 KCNK15 KCNN1 KCNN2 KCNQ3 KCNQ4 KCTD8 KDM4B KIAA1549L KIF26A KIF7 KLC4 KLF14 KLF17 KLHL18 KLHL26 KLRG2 KRT12 KRT19 KRT5 KRT71 KRT82 KRT84 L3MBTL1 LACTB2 LAD1 LAMA3 LAMP3 LARGE2 LAYN LCK LFNG LGALS3BP LGALS4 LIF LILRA3 LIMS2 LINGO4 LIPE LMF1 LMNTD2 LMO1 LONRF2 LPIN3 LRAT LRATD1 LRFN2 LRP1B LRP3 LRRC14 LRRC26 LRRC36 LRRC43 LRRC45 LRRC73 LRRK1 LRRN4 LRTM2 LSG1 LSP1 LTK LTO1 LUC7L LY6K LYNX1 LYPD4 MAD1L1 MAF MAFA MAFB MAFG MAGEL2 MAGI2 MAML1 MAP3K8 MAP7 MARK1 MAST2 MCM7 MEP1A MESP2 METTL27 MGAM MKX MLLT6 MLNR MLXIPL MMP24 MMP9 MNX1 MORN1 MOSPD3 MOV10 MPO MPP4 MRGPRE MROH6 MRPL23 MST1R MT1H MTSS1 MUC16 MUC17 MUC2 MUC5B MVB12A MXRA7 MYEOV MYH7B MYO10 MYO5B MYO7A MYO9B MYORG NALF2 NANOS3 NAT16 NAV2 NEDD4L NEURL3 NEUROD2 NFASC NFIX NFRKB NGEF NHLH2 NHSL3 NIT2 NKX1-2 NKX2-2 NKX2-8 NLRP1 NOD1 NOL4 NOTCH1 NOX5 NPM2 NPTX1 NR2F1 NR5A1 NRIP2 NRP1 NRXN3 NSG1 NTN1 NTSR1 NUDT11 NUP210 OAZ1 OBSCN OBSL1 OLFM1 OLFML1 OR2Z1 ORAI3 OSBP2 OTOG OTP OTUD1 OVOL2 P2RY1 P2RY8 PAK6 PAPLN PARP12 PATE4 PAX2 PAX5 PCBP3 PCDH17 PCDH8 PCDHGA8 PCDHGB1 PCNT PCSK4 PCSK9 PDE4C PDE4DIP PDGFB PDK4 PDLIM1 PDLIM2 PENK PER1 PER3 PERM1 PEX39 PF4 PFKFB2 PGBD4 PGGHG PGRMC2 PHACTR4 PHRF1 PHYH PHYHIP PIEZO2 PIM1 PIM3 PIMREG PIP4P1 PITPNM3 PITX1 PIWIL4 PKDCC PKHD1 PKLR PLAGL2 PLEKHA6 PLEKHA7 PLEKHB2 PLEKHM1 PLPPR2 PLPPR4 PLSCR3 PLSCR4 PLXNA4 PLXNC1 PNPLA7 PODNL1 POFUT4 POU2AF3 POU3F4 POU4F3 PPCS PPL PPM1E PPM1J PPP1R13L PPP1R3B PPP1R3G PPP2R2C PPP2R5B PRDM15 PRKAR1A PRKCB PRKCE PRKCG PRMT2IP PRR15 PRR18 PRR30 PRR35 PRR7 PRRG4 PRRT1 PRSS21 PRSS56 PRTN3 PRX PSD PSD2 PSG6 PSMB1 PTCHD1 PTCHD4 PTGFRN PTH1R PTPRN2 QSOX1 RAC3 RANBP9 RARG RASGEF1B RASGRF1 RASGRP2 RASSF6 RAX RAX2 RBPMS2 RELN REM1 REM2 RER1 RETN RETREG1 RFX1 RFX2 RFXANK RGCC RGS20 RGS3 RGS9BP RHBG RHOB RHPN2 RIMBP2 RIPK4 RIPOR1 RNF175 RNF180 RNF208 RNF223 RNF44 ROBO2 ROBO3 ROPN1B RP1 RP1L1 RPH3A RPL13A RPL6 RPP25 RPUSD1 RREB1 RSPO3 RTL5 RTN4RL2 RUNDC3B RUSC1 RWDD2A RXRA RYR3 S1PR3 SALL1 SALL4 SARDH SART1 SATB1 SBF1 SBK2 SCN4A SCTR SCUBE1 SDC2 SDK1 SELENOS SEMA3B SEMA5B SERPINA11 SETBP1 SETD2 SEZ6L2 SH2D6 SHFL SHH SHISA7 SHISA9 SHOX SHROOM1 SIGIRR SIGLEC16 SIM2 SIX3 SKI SLC12A7 SLC16A14 SLC17A1 SLC1A6 SLC22A11 SLC24A3 SLC25A27 SLC25A52 SLC26A1 SLC2A4 SLC35F1 SLC36A2 SLC37A1 SLC45A1 SLC4A1AP SLC4A8 SLC6A17 SLC6A7 SLC7A8 SLC8B1 SLC9B1 SLCO1A2 SLCO4A1 SLIT3 SMAGP SMARCA2 SMARCA4 SMCR8 SMTNL2 SNAPC5 SNX18 SNX22 SOWAHC SOX14 SOX8 SP6 SP8 SPAG16 SPDYE4 SPEF1 SPHKAP SPMIP11 SPNS1 SPRN SPSB2 SRA1 SRMS SRRM4 SSR2 ST6GALNAC1 STAC3 STC2 STMN3 STUB1 STXBP2 SYNPO SYT15 SYT4 SZT2 TAFA5 TAOK2 TBC1D16 TBC1D30 TBC1D9 TBX2 TBX21 TBXAS1 TCERG1L TCF25 TCF3 TCL1A TCTN1 TDRD9 TEAD4 TECPR1 TECTB TENM2 TEP1 TERT TESC TFAP2B THBD THBS2 TIMM50 TJP3 TKTL1 TLCD3B TLL2 TLNRD1 TLX1 TM9SF2 TMEM102 TMEM120B TMEM132D TMEM150B TMEM151A TMEM154 TMEM161A TMEM175 TMEM181 TMEM184A TMEM235 TMPRSS2 TNFRSF10D TNK1 TNNC2 TNNI1 TNNT3 TNXB TP53INP2 TPBG TPBGL TPD52L1 TPPP TRANK1 TRAPPC9 TRIL TRIM26 TRIM47 TRIM51 TRIM62 TRIM67 TRIM8 TRIP13 TRMU TROAP TRPM2 TRPM4 TSHZ3 TSPEAR TSPOAP1 TSPYL5 TST TTC22 TTLL13 TTPA TUB TUBB3 TUBB4A TUT1 TWIST1 TXNDC12 UBE3B UBN1 UBQLN3 UBXN10 UGT3A2 UMODL1 UNC45B UNCX UNKL UPF1 UPP1 UQCRFS1 UROC1 USP35 USP36 USP38 VAX1 VIL1 VSTM2B VSX2 VWA2 VWA5B2 VWC2 VWCE WEE1 WFDC1 WNK2 WNK4 WNT10A WNT7B ZC2HC1C ZC3H12D ZCCHC14 ZDHHC11 ZFP64 ZFP90 ZIK1 ZNF251 ZNF346 ZNF362 ZNF365 ZNF385D ZNF417 ZNF423 ZNF501 ZNF518B ZNF530 ZNF550 ZNF664-RFLNA ZNF688 ZNF703 ZNF707 ZNF768 ZNF835 ZNF837 ZNF860 ZNF99 ZSCAN18
